Paper: PMC11549191
Source: Rummagene, which extracts columns of genes from supplementary tables. Genes are given as human symbols even where the study used another organism, and not in the table's order.

Column: 12328_2024_2037_MOESM2_ESM.pdf-0-ABL1
Genes (39): ACVR1, AGO2, AKT1, AKT2, AKT3, ALK, ALOX12B, AMER1, ANKRD11, APC, AR, ARAF, ARID1A, ARID1B, ARID2, ARID5B, ASXL1, ASXL2, ATM, ATR, ATRX, AURKA, AURKB, AXIN1, AXIN2, AXL, B2M, BABAM1, BAP1, BARD1, BBC3, BCL10, BCL2, BCL2L1, BCL2L11, BCL6, BCOR, BIRC3, BLM

Column: 12328_2024_2037_MOESM2_ESM.pdf-0-BMPR1A
Genes (39): BRAF, BRCA1, BRCA2, BRD4, BRIP1, BTK, CALR, CARD11, CARM1, CASP8, CBFB, CBL, CCND1, CCND2, CCND3, CCNE1, CD274, CD276, CD79A, CD79B, CDC42, CDC73, CDH1, CDK12, CDK4, CDK6, CDK8, CDKN1A, CDKN1B, CDKN2A, CDKN2B, CDKN2C, CEBPA, CENPA, CHEK1, CHEK2, CIC, CREBBP, CRKL

Column: 12328_2024_2037_MOESM2_ESM.pdf-0-CRLF2
Genes (39): CSDE1, CSF1R, CSF3R, CTCF, CTLA4, CTNNB1, CUL3, CXCR4, CYLD, CYSLTR2, DAXX, DCUN1D1, DDR2, DICER1, DIS3, DNAJB1, DNMT1, DNMT3A, DNMT3B, DOT1L, DROSHA, DUSP4, E2F3, EED, EGFL7, EGFR, EIF1AX, EIF4A2, EIF4E, ELF3, EP300, EPAS1, EPCAM, EPHA3, EPHA5, EPHA7, EPHB1, ERBB2, ERBB3

Column: 12328_2024_2037_MOESM2_ESM.pdf-0-ERBB4
Genes (39): ABRAXAS1, CCNQ, ERCC2, ERCC3, ERCC4, ERCC5, ERF, ERG, ERRFI1, ESR1, ETV1, ETV6, EZH1, EZH2, FANCA, FANCC, FAT1, FBXW7, FGF19, FGF3, FGF4, FGFR1, FGFR2, FGFR3, FGFR4, FH, FLCN, FLT1, FLT3, FLT4, FOXA1, FOXL2, FOXO1, FOXP1, FUBP1, FYN, GATA1, GATA2, TENT5C

Column: 12328_2024_2037_MOESM2_ESM.pdf-0-GATA3
Genes (39): GLI1, GNA11, GNAQ, GNAS, GPS2, GREM1, GRIN2A, GSK3B, H1-2, H2BC5, H3-3A, H3-3B, H3-4, H3-5, H3C1, H3C10, H3C11, H3C12, H3C13, H3C14, H3C2, H3C3, H3C4, H3C6, H3C7, H3C8, HGF, HLA-A, HLA-B, HNF1A, HOXB13, HRAS, ICOSLG, ID3, IDH1, IDH2, IFNGR1, IGF1, IGF1R

Column: 12328_2024_2037_MOESM2_ESM.pdf-0-IGF2
Genes (39): IKBKE, IKZF1, IL10, IL7R, INHA, INHBA, INPP4A, INPP4B, INPPL1, INSR, IRF4, IRS1, IRS2, JAK1, JAK2, JAK3, JUN, KDM5A, KDM5C, KDM6A, KDR, KEAP1, KIT, KLF4, KMT2A, KMT2B, KMT2C, KMT2D, KNSTRN, KRAS, LATS1, LATS2, LMO1, LYN, MALT1, MAP2K1, MAP2K2, MAP2K4, MAP3K1

Column: 12328_2024_2037_MOESM2_ESM.pdf-0-MAP3K13
Genes (39): MAP3K14, MAPK1, MAPK3, MAPKAP1, MAX, MCL1, MDC1, MDM2, MDM4, MED12, MEF2B, MEN1, MET, MGA, MITF, MLH1, MPL, MRE11, MSH2, MSH3, MSH6, MSI1, MSI2, MST1, MST1R, MTOR, MUTYH, MYC, MYCL, MYCN, MYD88, MYOD1, NBN, NCOA3, NCOR1, NEGR1, NF1, NF2, NFE2L2

Column: 12328_2024_2037_MOESM2_ESM.pdf-0-NFKBIA
Genes (39): NKX2-1, NKX3-1, NOTCH1, NOTCH2, NOTCH3, NOTCH4, NPM1, NRAS, NSD1, NTHL1, NTRK1, NTRK2, NTRK3, NUF2, NUP93, PAK1, PAK5, PALB2, PARP1, PAX5, PBRM1, PDCD1, PDCD1LG2, PDGFRA, PDGFRB, PDPK1, PGR, PHOX2B, PIK3C2G, PIK3C3, PIK3CA, PIK3CB, PIK3CD, PIK3CG, PIK3R1, PIK3R2, PIK3R3, PIM1, PRKN

Column: 12328_2024_2037_MOESM2_ESM.pdf-0-PLCG2
Genes (39): PLK2, PMAIP1, PMS1, PMS2, PNRC1, POLD1, POLE, PPARG, PPM1D, PPP2R1A, PPP4R2, PPP6C, PRDM1, PRDM14, PREX2, PRKAR1A, PRKCI, PRKD1, PTCH1, PTEN, PTP4A1, PTPN11, PTPRD, PTPRS, PTPRT, RAB35, RAC1, RAC2, RAD21, RAD50, RAD51, RAD51B, RAD51C, RAD51D, RAD52, RAD54L, RAF1, RARA, RASA1

Column: 12328_2024_2037_MOESM2_ESM.pdf-0-RB1
Genes (39): COP1, KMT5A, RBM10, RECQL, RECQL4, REL, RET, RHEB, RHOA, RICTOR, RIT1, RNF43, ROS1, RPS6KA4, RPS6KB2, RPTOR, RRAGC, RRAS, RRAS2, RTEL1, RUNX1, RXRA, RYBP, SDHA, SDHAF2, SDHB, SDHC, SDHD, SESN1, SESN2, SESN3, SETD2, SF3B1, SH2B3, SH2D1A, SHOC2, SHQ1, SLX4, SMAD2

Column: 12328_2024_2037_MOESM2_ESM.pdf-0-SMAD3
Genes (39): ELOC, SMAD4, SMARCA4, SMARCB1, SMARCD1, SMO, SMYD3, SOCS1, SOS1, SOX17, SOX2, SOX9, SPEN, SPOP, SPRED1, SRC, SRSF2, STAG2, STAT3, STAT5A, STAT5B, STK11, STK40, SUFU, SUZ12, SYK, TAP1, TAP2, TBX3, TCF3, TCF7L2, TEK, TERT, TET1, TET2, TGFBR1, TGFBR2, TMEM127, WHR1

Column: 12328_2024_2037_MOESM2_ESM.pdf-0-TMPRSS2
Genes (26): NSD2, NSD3, TNFAIP3, TNFRSF14, TOP1, TP53, TP53BP1, TP63, TRAF2, TRAF7, TSC1, TSC2, TSHR, U2AF1, UPF1, VEGFA, VHL, VTCN1, WT1, WWTR1, XIAP, XPO1, XRCC2, YAP1, YES1, ZFHX3

Column: 12328_2024_2037_MOESM3_ESM.pdf-0-Hugo_Symbol
Genes (55): ABL1, AMER1, APC, AR, ARID1A, ARID5B, BCOR, BRAF, BRCA2, BRD4, CREBBP, CSF3R, CTNNB1, DNMT1, DNMT3B, DOT1L, EGFR, ERBB4, ERCC4, FAT1, FBXW7, FGF6, FGFR4, GATA1, GLI1, HLA-B, HLA-C, INPP4B, IRS2, JAK3, KDM5C, KDR, KMT2C, KMT2D, KRAS, LATS2, MAPK3, MEN1, MET, MST1, MTOR, NTRK1, PHOX2B, PTPRT, RBM10, RECQL4, SETD2, SF3B1, SMARCA4, SOX2, TCF7L2, TGFBR2, TMPRSS2, TOP1, TP63

Column: 12328_2024_2037_MOESM3_ESM.pdf-1-AR
Genes (42): AMER1, ANKRD11, APC, AR, ATR, BRAF, CD276, CHEK1, DOT1L, DROSHA, EPHA7, ETV6, FANCA, FAT1, FGF4, FOXL2, FUBP1, GPS2, HGF, HLA-B, IGF1R, INSR, JAK2, MAPKAP1, MSH6, NSD1, PAX5, PIK3C2G, PIK3CB, PIK3CD, PIK3R1, PIK3R2, PREX2, PRKD1, PTPRD, RAD50, RAD51, RBM10, RECQL4, SMO, TP53, UPF1
